Paper: PMC4917514
Gene lists read by software from the paper's tables and supplementary files (Rummagene). Names were converted to human gene symbols, whatever the organism studied; row order is not kept.

Column: 40064_2016_Article_2556.nxml--Name; 40064_2016_Article_2556.nxml--Grocery_shop
Caption: main features of the grocery shops used in this study are summarised in Table **4**  Main information about the grocery shopsAC1C2C3C4C5C6C7C8
Genes (6): C2 C3 C4A C5 C6 C7
